Gene lists read by software from the paper's tables and supplementary files (Rummagene). Names were converted to human gene symbols, whatever the organism studied; row order is not kept.

Genes (7): RAD51AP1 ESR1 MYB ETV6 BCL2L14 FGFR1 FGFR2
Column: v1.xml-Table_1-5_gene

Genes (6): NTRK3 CCDC170 ETV6 BRAF DYRK4 NFIB
Column: v1.xml-Table_1-3_gene

Paper: PMC8930468
